Paper: PMC12281591
Source: Rummagene, which extracts columns of genes from supplementary tables. Genes are given as human symbols even where the study used another organism, and not in the table's order.

Column: mmc1.docx-0-A549_1
Genes (19): PA2G4, TFDP1, CENPA, HIF1A, NFKB2, SNAI2, PRMT3, SMAD3, HMGA1, ELK3, FOSL1, FOXD1, GLMP, E2F7, MYBL2, E2F1, FOXM1, ZNF367, ATF3

Column: mmc1.docx-0-Huh7
Genes (21): KLF6, CENPA, ATF3, FOXM1, SNAI1, CSRNP1, FOSL1, MYBL2, JUN, MLXIPL, NR4A3, PA2G4, FOSB, E2F1, ZNF367, HNF4A, E2F7, JUNB, FOSL2, TFDP1, TF

Column: mmc1.docx-1-A549_1
Genes (19): FOXM1, E2F7, FOXD1, PA2G4, TEAD1, PRMT3, ZNF367, GLMP, CREB3L2, ELK3, HMGA1, E2F1, SNAI2, SMAD3, MYBL2, RARG, TFDP1, GLIS2, CENPA

Column: mmc1.docx-1-Huh7
Genes (20): ATF3, MLXIPL, ATF5, CSRNP1, FOXA3, NR1I2, FOS, HNF4A, JUN, BHLHE40, CREB3L3, ETS2, NR4A3, ETV4, ARID3C, ZBTB21, FOSB, TF, EPAS1, ZBED3

Column: mmc1.docx-2-A549_1
Genes (20): ZNF697, MYBL2, ZNF469, TFDP1, SMAD3, CREB3L2, ELK3, HMGA1, ZNF695, E2F1, SNAI2, FOXD1, E2F7, CENPA, TEAD1, TWIST2, GLMP, FOXM1, PA2G4, ZNF367

Column: mmc1.docx-2-Huh7
Genes (21): THAP7, EEA1, SLC2A4RG, CENPX, ZNF148, ZNF580, ZNF507, MAZ, ZBTB11, ZBTB6, ZNF511, MYSM1, ZNF787, TF, ZNF444, ZNF12, ZNF654, ZNF408, ZBED6, RBAK, ZBTB45
